Paper: PMC10879136
Gene lists read by software from the paper's tables and supplementary files (Rummagene). Names were converted to human gene symbols, whatever the organism studied; row order is not kept.

Column: 41467_2024_45000_MOESM9_ESM.xlsx-1q_13_vs_1q_13-_FC_m_1-Genes_genes_hgnc_symbol
Genes (1251): EBI3 GPM6A C1QA LRP12 AS3MT KRT17 PVALB L3HYPDH SEPTIN9 CNTNAP5 CCND2 MYBL1 IL17D ITGA8 RGCC WSCD1 MAP1LC3A SECTM1 CDH23 KCNN3 CDHR3 AQP7 AGBL2 PPP1R1C NUF2 STK32A RAB6C USP9Y TIAM1 TECTA ACCS CTAG1B HOXD1 PAGE4 KCNS3 SIGLEC11 CCDC122 NELL2 RORC HLA-DOA CXCL12 P2RY2 HOXA9 BATF2 SLC22A9 CTNND2 LEFTY2 RPS4Y1 SIRPG IGSF22 AZGP1 TGDS IGSF21 ADAM29 GALNT13 GDA CETP ABR RABIF SLC51B FOXO6 PHACTR3 CTNNA3 TMSB4X PRR5 EPS8L2 CATSPERE FAM171B EPHA5 LHX8 NUPR1 DDX3Y GZMB SLC4A10 PPARG LIFR N4BP2L1 PHYHIP LRP2 S100A4 TMPRSS15 ZMYM5 EXO1 USP12 RUSC2 MUC3A AIF1 DUSP6 PRKAA2 MAGEA12 SYCP2L NUDT15 PLPP3 TMT1B CYTH3 ZNF846 PEG10 TSC22D1 WNT8B FAM81A SEMA3A KCNK1 SCN1B GABRG1 KLHDC9 GUCA1A SLC9C2 DTL CDK6 HAAO GNGT2 THSD7A TNFRSF11A SGCA SEMA5A TESC CAMP NSD2 CRMP1 BTBD19 KRT14 CFAP47 UTY PLIN5 VCAM1 SLC22A15 C6orf132 DCDC1 MOCOS SUN3 ANKRD18A MXRA5 EGFL7 PERP PCSK1N NETO2 ELAVL2 MT1F POLR1D SLC35D2 ZNF883 ADAMTS1 NEK11 KLHL4 BACH2 DISP3 MSTO1 ARRDC5 GRM3 GLI3 NME8 PKP2 TSKU SOX8 ARC TBX21 CD79A NOVA1 CASQ1 BTN1A1 SEZ6L2 PCDHB2 GLIS3 CALN1 C4BPB IGSF9 PINLYP TGFB2 KDM5D S100A10 PDE4D ZC3H12C PEAR1 KL LRCH1 NCMAP RGS18 LYVE1 TDRD5 MRPS31 SPATA17 TSPAN19 XYLT1 STEAP1 MYH14 ETV7 KCNE3 CACNA1A CHML RSPO2 ADGRB3 ZP1 CYP21A2 MSR1 COL20A1 SLC4A8 DENND6B ANKRD33B LTBP1 GEM ATP8A2 SLC16A5 PCDH11X SUCNR1 COL9A1 CLGN PTGDR BDKRB1 PROCR ITGB8 PCDHB6 BMP5 IL18 ANO3 CSF2RB CPAP GULP1 PPIC CADM1 PRCD CLMB DSG1 MILR1 TRPS1 ADGRL3 TFF2 MPP4 CCDC80 VANGL1 SLC34A2 HOMER1 CHRNA1 FLT3 MYO3B ZNF366 GPR183 DOK5 C1QB PCDHB3 TBX22 FABP3 STARD13 DCC PPP1R17 CLDN14 RAB42 MAGEA1 IDO2 CHSY3 P2RY12 ATP8B2 KIAA1549L EMILIN3 FPR3 DLG4 SLC47A1 TNXB PLAAT2 TLR7 IRAK2 GABRA4 SOCS6 ALPK3 CLSTN2 FRAS1 TPT1 TGFA CD19 SPRR2A FSTL4 CCDC78 GAGE1 GALNT17 HSPB1 MPEG1 SIRPB2 TRPV4 CD3E MYO1B LPL RCBTB2 PLXNA2 CA14 MYB THBS3 TMPRSS11E ZNF607 NEK2 BAMBI SLC15A2 ERFL NALF2 OR2W3 TP73 MYO3A LAPTM5 KLF5 IGLL5 CCL2 FAM131C RNASE1 OVOL3 SOHLH2 RBFOX1 TLL2 LRP3 LAG3 CLDN3 LILRB4 IGF1R TMPRSS6 APLP1 SPIB SYNC LRP5 E2F2 UGT3A2 CDHR1 CD6 LGALS3BP PIP5K1B PID1 ENTREP3 TRIM31 TLR5 CMBL TPO IRF8 FAM229B SHROOM4 CALHM3 SPTB FLG CNTNAP4 CPED1 CRISPLD1 HS3ST2 NTN5 EFNA5 TNFRSF13C CRYBG2 HSPA12A SHISA4 MYCBP2 HPSE2 GRIN2D COBL USH2A GPRC5C GZMH ARRDC4 CCR5 NFIB FAM227A COG3 SCARF1 LAMA2 DAB2 MDK AMPD3 TTLL2 DAB2IP EPHA10 ACKR2 ABCC3 ASB13 MUC12 CYP1B1 EID3 C3 KCNQ3 CTAG2 CIART TENM1 COL19A1 FCER1G GTF2IRD1 CEACAM19 SLC7A8 GTF2F2 SHB DSEL TRPM8 TRIM58 GRIA2 TMEM225B CD109 SIGLEC8 IFITM3 SPRY1 HRH1 SIGLEC9 DSP ABLIM2 CDHR2 PAX5 LOC102723407 KLRG1 KIAA0319 MAB21L1 STK33 SLC16A10 GPR63 NLGN4X TNC SDR16C5 LGALS14 ZNF112 APOC1 LIPH ATOH7 FNDC7 CA8 MATCAP2 MUC13 SLC8A3 BCAS1 PLAG1 CTSV TBCEL CD70 GJC3 ITPR1 CDON PARP15 ZMYND15 PAX2 ADAM22 RERG STAP1 CHST3 FCER2 LACC1 ZC2HC1B ATP10A LYPD6B CAPN13 ACVRL1 GALNT14 HMSD LGALS9 ZNF558 EPB41L4B MUC15 RAB3IL1 CCBE1 AMIGO2 IFI44L SASH3 CMTM2 LAMA3 MDH1B RUNDC3B CSF1R TCF7L2 NAALADL1 MYZAP PDE6B WASF1 OTX2 GPR34 SASH1 CORO2B NEBL RAPH1 TLCD3B TMEFF1 POU5F1B GCOM1 CDHR4 KCNA5 UGT8 MARK1 ZNF583 CASP4 CFAP96 LAMB2 APOB CPEB1 RUSC1 SHISA2 NXPH1 CYRIA ADGRG5 ZNF354C NR6A1 GRAPL RAB23 TTBK1 SLC5A10 FBXO15 CPNE8 MAGI1 MPP3 PRR15 DNAH5 GAGE12G TG IL36G FGF14 RGS13 CFAP20DC MTMR11 ADGRL2 SCN9A NES TSPAN12 CHST10 SLC17A8 SLCO3A1 PCDHB7 VPREB3 TIMP3 TAGLN2 BMPR1A TIMD4 TYROBP AGPAT2 ARL11 SMAD1 ATRNL1 RPL17-C18orf32 S100A2 GPR142 A2M PAK3 ZNF285 CKMT1B CXCR2 PRKCA OSBPL6 CLIC3 OR2A1 SLC22A31 SOHLH1 POU3F2 PDLIM1 SPN MUC1 NAP1L2 ARGLU1 TSACC TOR3A TSLP PDLIM2 VSIG1 SEMA6C FCGR3A FREM3 FRMD5 IL5RA PLSCR4 CCR1 PARVG PTPN13 GREM1 RSPO3 LMO2 ITPRIPL1 CFD ELF5 TNNI2 CNTN5 INAVA EVL PIF1 KIF21B C2CD4B GPALPP1 CLEC4G ZNF860 DUSP26 RALGPS2 HRK ASPA IRF6 YAP1 TMEM171 ANKRD45 TVP23C-CDRT4 SPTBN4 BARX2 PDIA2 GPRC5D ZYG11A DACH2 CD300A GRIN2A CDC42BPA CP CLIC2 DMGDH JAKMIP2 DOCK9 HACD4 KIF14 MMP19 GH1 CELF4 PIEZO2 SFN SH3RF3 SOWAHB RETREG1 CHST4 PCDH1 SMARCA1 RFPL4B MAL SERPINB8 CHST9 CFAP45 SLC44A5 GABRA6 RND3 N4BP2L2 KRT7 ADAM9 C1QC SMIM10 GJA3 RNF183 SPSB4 PTPRK DMRTA1 KCNJ5 CAPN2 RAB26 SPACA3 ADAMTS17 CLDN4 COL22A1 PPEF1 SRPX2 PRR5-ARHGAP8 FYB1 ATP2B4 UAP1L1 SLC24A2 GPR88 EFHC2 GSTT2 GLRA3 C14orf39 ABCG2 GBA1 IDO1 MYBPC3 NEURL1B TMPRSS11A ZFP37 IGF2BP2 TSPAN7 GNAI1 SIX4 PLCXD3 ADM CTSK TNFSF9 ITM2B BCHE ETFB KIAA1217 NACC2 SUSD4 PALD1 CD52 FOXA3 CRYL1 TOR1AIP2 NRP1 AUTS2 PCDH9 PGAP1 PTGER2 MYRIP BEX3 AHNAK PKN3 GAREM1 NR1I3 SOCS3 NID1 TMEM54 CLCN5 ASTN1 CXCL16 ATP10B DPP4 MTTP FAM110C TRERF1 CALHM2 UBA7 MX2 NOS1AP FRZB PLEKHG5 TBX3 ELF3 COLGALT2 FOLR2 MORC1 SETDB2 TTYH3 RAB36 MMP2 BCL6B EBF1 MOXD1 S100A6 GLDC FABP4 PAK5 MED12L CST6 TEKT3 AP3B2 PKIA CHST13 GLMP TEX19 SIGLEC7 CATSPER1 DMC1 RPL21 ACSM5 TNNT3 CCL13 SYDE2 ARL4C CDKN2B SALL4 NEUROG3 TNF GAGE12C SYNPO2 ITGAD OLR1 DNAJC12 EPHA3 ZNF540 REEP6 EFNA1 TMEM150B USPL1 IGFBP5 SLC2A12 GLOD5 RPRM ODAD4 MYCL PGM5 MC4R TACC2 PSTPIP2 GIMAP8 AGMAT PAG1 CTSW A1BG GDPD5 DOCK11 CDH12 NUAK1 MCOLN3 TWIST1 AKR1D1 ZFP30 UHMK1 RBP1 GBA3 FSTL5 OTOGL NFIX COCH ADAMTS20 SHANK2 CD36 PLS3 TGFBR3L SDR42E2 GCNT4 TNFSF10 GPR180 STARD8 CRIM1 KCNK13 BCAN MAML2 CHST8 PTPRR GGTA1 IL7 PCDHGB7 GAGE12F ANKRD18B STRA6 MYCN NMU PIK3AP1 PAPPA2 KCNH8 EDNRB CACNG6 PAX9 PROM1 FLT1 DUSP2 DMD HMOX1 KCNK10 PLEKHA1 SYN3 APBA2 DUSP8 PI15 NOTCH3 DNAH14 SLITRK5 SPINK5 HOXA7 LRIG3 CMKLR1 KCNK2 PTPRN2 KIF19 ZNF80 PBXIP1 APOL3 MAOA SELENBP1 GAL3ST3 ADCY1 TRIM46 PAN3 CPVL KLHDC8A CCDC181 UBE2T ZNF57 ZNF681 TSPEAR ALDH2 IGSF10 INPP4B HSD11B1 FAM13A SDC2 CCL28 C1orf116 MPHOSPH8 PCDHB5 CHL1 PLA2G7 SYT1 ZNF569 SPEF1 METRN RPGRIP1 ARMCX1 DOCK6 CPLX3 KSR2 C1orf21 CD14 IGL ARRB1 TAFA5 CFHR1 TRAT1 SLC46A3 ECHDC3 TNS1 ADAMTS19 FOXA1 CIROZ SPARC ARHGAP28 APOE KCTD8 ARHGEF17 CYP2S1 IQGAP3 NUDT11 FHIP1A TRPC1 NIBAN1 MESP2 PITPNC1 COL4A6 ENG CCL25 TMEM98 HSD3B7 HYCC1 MYO1E EGR3 CYSLTR2 RUBCNL ANKRD30A KCNK15 GFRA2 PBX1 EIF1AY RUMY1 GARIN1B DCLK1 ELFN1 PCDH7 ANK3 CCDC74A AOAH MRO HRNR DYSF FABP6 LMOD1 C4orf50 AXL TRIM22 LGI4 GATA4 UNC13C OGDHL SGCB VEGFC IL6R GPR65 TFAP2C B4GALNT1 NCKAP5L UCHL1 ASPM TCFL5 PLEKHG4B ARHGAP8 MITF CD209 SCIN FJX1 SYT3 SELPLG IL12B CDRT4 GAGE2A SERINC2 SIDT1 ECM2 LPAR6 RPS2 CD8B RPH3A TUBB2B TMEM108 C1orf115 MYBPC2 SLC26A9 KCNMA1 INSRR SERPINI2 GRAP MB21D2 KCNMB2 TRPC3 TRIM9 PROX2 RB1 FSCN1 JUP ABCG1 CLUL1 SULT1C2 BANK1 TNFRSF18 WNK3 ZNF571 WDR31 RAB39A NPIPB9 ILDR2 VSIG4 DPY19L2 MYOF SYK CBX2 ESYT3 TNFRSF4 PLAAT1 GRIK4 AOC1 TRANK1 SMOC1 CSMD3 HKDC1 ADH6 SPEG P2RY6 SLC6A15 NAP1L3 AJAP1 TIMP1 RASAL2 WNT4 GAPT NRIP1 RASGRP1 NTRK1 RNASEH2B SORBS3 TCEA3 PLPP4 CDH17 CXCL1 MYL4 TENM4 UBASH3B SPRR2D P2RX1 CMPK2 HDGF DENND3 NTAN1 GABRG2 OVOL2 PLOD2 PTPRJ CERS6 FLNA SLC2A5 LILRB5 CCRL2 CLDN23 AVPR1A DKK1 NLGN4Y ELF1 FNDC11 PLEKHG1 ESR2 CIMAP3 BCO2 SLC49A3 CAPN8 VSIG8 KIAA1671 LGR5 KCNN2 NHSL3 SVEP1 MS4A7 TANC2 PSORS1C1 HPGDS LRRC7 KITLG SIGLEC1 TRIB2 CSAG1 ZDHHC15 WDR72 ASGR1 PYGO1 ZNF835 TAT ALDH1A1 CHRFAM7A TUBB4A CENPF EHD3 EPHB1 PROZ NOL4 PLXNB1 CROCC2 PRDM8 GAGE12J GNAO1 JPH1 CCL8 PTGS1 SACK1B ENOX1 REEP1 CAPN12 LY86 TREML2 FCRL6 ADGRL1 SPRED1 PCSK2 CACNA1E BFSP2 LYSMD2 FXYD6 CLCN4 C2CD4A SH2D2A TMSB15A ANO9 GSTT2B FBXL7 DDX60L FAM124A SDK1 HLA-DMB ZNF233 ANGPTL1 DPEP1 PLPPR1 PCSK4 MGAT4C PPP1R9A ZFYVE28 DEPP1 HMCN1 GNG11 MLIP BLK FGFR3 GAGE12D KCNJ3 TGFBI WNK2 TMEM52B UACA LSP1 HNMT CARD11 ALOX5 ZNF462 METRNL FAM171A1 SH3BP4 ROBO2 SOX11 ZNF665 UNC5A KLF12 RAB29 PNMA8B CCND1 NKAIN2 RHOU GABBR1 CFI HCAR2 TMSB4Y ABCC4 DSG2 NTRK2 ANXA1 HK3 LRRC66 HFM1 UNC13A TGFBR2 METTL27 ADD2 ISL2 EPSTI1 ADAMTS3 ESRP1 C19orf81 OLAH P2RY13 CASP12 SFRP2 CCR6 CELF5 SPART LPA CHRNA7 MS4A6A CNTNAP2 SELL GRM5 MAP3K20 SLCO4A1 ZNF469 C1QTNF5 ESRRG ABI3 DTX1 SPX DPYSL3 GRIN2B ABI3BP TLR10 CHRM3 DTNA MFGE8 MAN1C1 EVC2 SLC16A11 TMEM26 NPHP1 DARS2 ZC3H12D ARHGEF16 USP18 IRX5 PRDM13 SCD5 LDLRAD3 ZFY PRG2 TMCC2 RUMY4 RSAD2 GPR141 JCHAIN BEND6 LRRC32 OCSTAMP BASP1 TMPRSS5 SPIC CTNNA2 ZNF727 SLIT1 IFT22 RTN2 C1orf226 KLHL14 CFHR3 F2R SLCO2B1 TRABD2A PTP4A3 DRP2 HSPA12B CD163 H2AC13 ALOX5AP AGAP1 HTR2C DPP10 PTPN3 TFEC KLHL13 C11orf96 SAMD7 OPN3 RHBG MAGEA3 HMX2 IFI44 FMO1 NME5 ACHE

Column: 41467_2024_45000_MOESM9_ESM.xlsx-1q_13_vs_1q_13-_FC_m_1-Genes_genes_ensembl_gene_id
Genes (1248): SPART ARHGEF16 GLOD5 GPR88 CD300A XYLT1 SVEP1 TRAT1 GAPT KCNK1 PROZ MAP3K20 S100A2 LAMB2 GJA3 ZNF835 CHRM3 MYO1E PLEKHG1 SLC24A2 DLG4 DTX1 SLC7A8 HKDC1 PDE6B NIBAN1 TNC PSORS1C1 BDKRB1 ABR CHML GRM3 CCDC181 TMEM54 LAMA2 ASTN1 JAKMIP2 NRP1 PVALB FAM13A KCNQ3 TCEA3 CXCL1 SORBS3 ADAMTS19 C14orf39 DAB2IP FCGR3A RASGRP1 SIGLEC8 IGSF9 MUC15 LGALS9 WASF1 CATSPERE ARMCX1 CHST13 UCHL1 SERPINI2 DDX3Y NAP1L2 ACHE GALNT14 OVOL3 SPRR2A SLC4A10 TGFBR3L L3HYPDH CCDC78 NLGN4Y ATP10B TP73 SEMA5A HDGF FCER2 CDHR1 LAG3 TGFBR2 FRZB ESRP1 CDHR3 TRPC3 AOAH NPIPB9 KCNK2 CD8B ANO3 STAP1 PCDH11X LILRB4 HOXD1 KIAA1549L ZNF846 RPH3A TGFA NUF2 PCSK2 BCAN CD109 GAGE12F ATRNL1 ADGRG5 OGDHL C4BPB TSLP CBX2 TCF7L2 RCBTB2 ITGA8 IFITM3 TWIST1 SALL4 EFNA5 ZNF607 TECTA TOR3A MPP3 WNK3 HSD3B7 COG3 STK33 DENND6B MYZAP ASPA TMPRSS11A RASAL2 PTPRK TGDS OR2A1 NES DCLK1 REEP6 MMP2 TLR10 S100A4 FAM131C CLIC3 AGAP1 MOXD1 DEPP1 METRN NTN5 HFM1 SRPX2 AXL MX2 ANK3 TFAP2C PCDH9 ZNF285 IFI44 LPL CNTNAP4 TMCC2 TSPEAR LEFTY2 RUMY1 CTAG2 MYCL ABLIM2 DENND3 TIMP3 TMPRSS15 MDH1B CXCL12 PLXNB1 ANGPTL1 CLDN23 TSKU PCSK1N UNC13A BMPR1A FRAS1 GZMB TNXB IL6R UBE2T TRIM58 PLAAT2 SAMD7 CDH23 PLSCR4 NEK2 BANK1 SEPTIN9 SELPLG DPYSL3 CP FAM227A IFI44L CLCN5 EFHC2 IL18 ANKRD18A AUTS2 CMPK2 LRP5 ARHGAP8 SASH3 NUDT11 FNDC7 RNASE1 TSACC SMIM10 NEK11 SLC15A2 KCNK10 SIGLEC7 SIX4 CSF1R GIMAP8 ATP8B2 PHACTR3 SLC22A9 BCL6B OCSTAMP TMT1B CRIM1 ENG PTPRN2 MYO1B ETV7 NMU SLCO3A1 GREM1 ANKRD45 KLF12 SASH1 KRT17 RNF183 PAPPA2 STRA6 SPEF1 EPSTI1 CERS6 CD163 SLC49A3 KIF21B NHSL3 NID1 DOCK11 CSMD3 PLA2G7 MB21D2 CMKLR1 KLHL4 CNTNAP2 A1BG CPNE8 P2RY2 COCH COBL SLC47A1 ZC3H12D CDC42BPA HCAR2 PCDHGB7 FCER1G ITPR1 HACD4 RUNDC3B KCNJ5 ARHGEF17 TMSB15A SEMA6C FBXL7 WDR72 AS3MT CCR5 FBXO15 CADM1 GDA RPS4Y1 NCMAP ADAM29 TLR5 NFIX SPTBN4 AGBL2 SPARC GLDC CSF2RB COL9A1 DRP2 GAGE12D ZNF80 LGI4 MYBL1 RSPO3 CPLX3 MYL4 LAMA3 HTR2C KL PDIA2 SYNPO2 ZNF469 COL4A6 GABRG1 PKIA KIF19 IQGAP3 RORC GFRA2 CTNNA3 MPEG1 PAK3 TDRD5 FABP6 RSAD2 SMOC1 GAGE2A MOCOS ECM2 CLSTN2 GPR34 RPGRIP1 CFI NALF2 STARD8 PPP1R1C CAPN13 NPHP1 CRYL1 GZMH SLIT1 GRM5 CCRL2 APOC1 CLUL1 RB1 PIEZO2 CLDN3 PINLYP IFT22 EFNA1 IRF8 NELL2 TEKT3 HLA-DOA ESRRG ALOX5 SLC16A11 CD14 POU5F1B KLHDC9 TRPC1 ARRDC5 GPR65 EHD3 OLR1 GAGE12C MPP4 ISL2 SIGLEC1 PLPPR1 CROCC2 NRIP1 GPR142 LGALS3BP SLCO2B1 UGT8 DCDC1 C2CD4B C1QC PLXNA2 TTLL2 TRIB2 SHISA4 RUSC1 ZDHHC15 LRRC7 FXYD6 FAM171B CDRT4 AQP7 AJAP1 KCNJ3 S100A10 MUC3A PDLIM2 CMBL FGF14 S100A6 AP3B2 TRPV4 NETO2 PAG1 KLRG1 RFPL4B OTX2 MITF CLMB CD52 GRAP N4BP2L1 HSPA12A SCIN AGMAT GLIS3 CDHR2 GALNT13 NUAK1 SOHLH2 SEZ6L2 RAB26 SLC46A3 ANKRD30A KCNH8 ADAM22 CD79A SPINK5 DOCK9 COL19A1 ZMYM5 THSD7A ADGRL2 KIAA0319 TMEFF1 NTRK2 JUP CKMT1B CYP21A2 SYNC DUSP2 SFRP2 LTBP1 STK32A LHX8 CCND1 PRKCA CENPF TG C3 FLT3 INSRR RBFOX1 TMPRSS11E FCRL6 GNG11 SLCO4A1 GTF2IRD1 KCNMA1 PRR5-ARHGAP8 GGTA1 SOCS3 SCD5 ESYT3 FLG CTNNA2 RUMY4 NACC2 A2M AOC1 GBA3 IRX5 MUC13 CRYBG2 CD3E C19orf81 NXPH1 SPRED1 OR2W3 ZNF665 CFHR3 LMOD1 TBX22 USPL1 AMPD3 FLT1 TRPS1 TAGLN2 SH3BP4 TNS1 LIPH ABCC4 WNK2 IGSF10 ROBO2 CNTN5 CEACAM19 VEGFC NLGN4X THBS3 C1QB ETFB SGCA IGSF21 HOMER1 GPR63 STEAP1 NUPR1 MAGI1 TNFRSF4 LMO2 SOX11 KIAA1671 C1orf21 KLF5 ZFYVE28 FPR3 ARGLU1 MAOA PLCXD3 ATP10A OVOL2 ANO9 EID3 PAX9 ACKR2 TRIM9 PKP2 SELENBP1 CDON DNAH14 ZNF883 DNAH5 ENTREP3 MATCAP2 SOWAHB TNNT3 CLEC4G LYPD6B PTPRR CCBE1 GRAPL TEX19 CASQ1 HLA-DMB ODAD4 GSTT2B FHIP1A SFN UTY C1orf115 MAN1C1 MSTO1 MAML2 FOXA3 SDR16C5 SH3RF3 APOL3 TVP23C-CDRT4 SPACA3 CYSLTR2 GATA4 MYBPC2 CCR6 ZFP37 OTOGL PEAR1 NFIB SLC22A15 C1QA PHYHIP SETDB2 RGCC CXCR2 CDHR4 RAB23 RALGPS2 SHB RUBCNL PID1 PPP1R17 BCAS1 GCOM1 FGFR3 FJX1 LGR5 ACCS PCDHB7 HSPB1 CHRFAM7A TRABD2A TMEM98 JPH1 KCNN2 TRERF1 HAAO ANKRD33B AHNAK CELF5 NOTCH3 GALNT17 SLC2A12 EPS8L2 CPVL WNT4 KCNN3 EVC2 ZNF727 DMC1 NEBL ABI3BP IGFBP5 NKAIN2 PI15 RSPO2 BTBD19 DISP3 UBASH3B HOXA7 SEMA3A NOS1AP HMCN1 ALPK3 ZNF354C PTPN13 PAGE4 PRDM13 WNT8B UHMK1 DUSP8 APLP1 SYK CAMP ACSM5 PCDHB3 NTAN1 AKR1D1 TPT1 JCHAIN PROM1 RAB42 LDLRAD3 FOXA1 PLPP3 HMOX1 TIMD4 TBX21 RERG PTGDR HRH1 COL20A1 KCNMB2 SDR42E2 APOB ABCG2 CCR1 SIGLEC9 EPHA3 TACC2 CALHM3 LY86 CHRNA7 IGSF22 METTL27 ADGRL3 ABCG1 PPP1R9A C1QTNF5 CLDN14 SIRPB2 OLAH PTP4A3 SOCS6 GNAO1 ATP8A2 SLC5A10 NR6A1 ZNF569 PBXIP1 CYP2S1 EGFL7 ADM GNGT2 SHISA2 KIF14 SPRR2D TIMP1 CLGN CATSPER1 TMPRSS5 TSC22D1 IGF2BP2 CCL25 MTMR11 PPARG FNDC11 E2F2 PARVG TRIM22 P2RX1 ZFY NAP1L3 PEG10 LPAR6 SLC4A8 APOE CA8 IL5RA ARC NME5 ELF3 DUSP26 TCFL5 TRPM8 RPS2 KCNA5 MPHOSPH8 SLC44A5 CELF4 H2AC13 EIF1AY NEUROG3 VSIG1 FSTL5 MSR1 SMAD1 VSIG8 RNASEH2B FAM81A SLC9C2 GPR141 TRANK1 SYDE2 NR1I3 TPO TMEM225B ZYG11A PCDH7 PNMA8B GDPD5 DPY19L2 USH2A CFAP20DC FREM3 PRR5 ANXA1 ZNF366 TENM4 REEP1 PDE4D BCHE TMEM108 FYB1 CTSW SPIB KLHDC8A TMEM26 MDK GPRC5C DTNA ASPM PLEKHG5 CD6 CHST4 IL12B APBA2 PSTPIP2 MCOLN3 FOXO6 LYVE1 PIP5K1B FLNA CPEB1 SLC34A2 SLC6A15 FABP4 ARHGAP28 ADGRL1 SCN1B MAP1LC3A SPTB IGF1R UBA7 CLCN4 TBX3 ADGRB3 IL7 POU3F2 ATOH7 GRIN2A CD70 ADAM9 POLR1D TYROBP SIRPG MILR1 SPATA17 COLGALT2 MGAT4C ARRB1 MED12L CIMAP3 CST6 SLC17A8 TTBK1 SELL SLC16A5 CHST10 USP18 CYRIA ZNF860 KCTD8 TLCD3B ADD2 PGM5 TAFA5 CIROZ CFD ZNF583 PDLIM1 ZP1 NME8 FAM124A KLHL14 BAMBI CPAP SERPINB8 DCC GPALPP1 CDKN2B RPL17-C18orf32 TTYH3 PCDHB5 LSP1 GLRA3 SCARF1 ZNF57 CSAG1 CIART ARL11 INAVA RETREG1 GCNT4 GRIA2 MFGE8 C4orf50 CDK6 RAB3IL1 PYGO1 FSCN1 LPA SLC2A5 C1orf116 LILRB5 ASGR1 MYOF ADCY1 SACK1B GAL3ST3 MYBPC3 PLEKHA1 DMD CTSV EXO1 GEM RPL21 CCL2 SPN CCDC74A ZNF462 HNMT ESR2 MYO3A GPR180 METRNL PTGS1 AZGP1 ADH6 UACA UAP1L1 CARD11 CACNA1A ADAMTS3 P2RY12 MT1F MRPS31 SUSD4 ARRDC4 HK3 LACC1 IRAK2 CAPN8 GNAI1 PCDH1 DAB2 PAK5 CCDC80 CRISPLD1 RABIF ZNF571 PALD1 SPX MAGEA3 ELF5 PTGER2 LRRC32 PPIC HMX2 PLAAT1 DSG1 HSPA12B NSD2 TMPRSS6 CPED1 CA14 LGALS14 CCDC122 PGAP1 PROX2 OPN3 CNTNAP5 CYTH3 CYP1B1 CAPN12 MYCN UNC13C NCKAP5L TMEM150B PAN3 UGT3A2 SIGLEC11 MAB21L1 PAX2 RHBG GTF2F2 FSTL4 GRIK4 NTRK1 BLK MYCBP2 TMSB4X DKK1 HPGDS KITLG HMSD TNFRSF13C CDH17 PIK3AP1 BFSP2 SLC26A9 MYO3B STARD13 ADAMTS17 BASP1 SLC22A31 TUBB4A ADAMTS20 KRT7 FAM229B HYCC1 PLOD2 TLR7 PERP HS3ST2 ITPRIPL1 C1orf226 SLITRK5 SMARCA1 GAGE12G ERFL EPHA5 FAM110C DPP4 LAPTM5 EDNRB PTPN3 TNNI2 PTPRJ RAB39A TGFB2 BARX2 ALDH2 GABRA4 DSG2 GABRA6 MORC1 PRCD P2RY13 ZC2HC1B PRG2 GARIN1B TREML2 MYH14 DUSP6 DDX60L VCAM1 DTL PARP15 KCNS3 CHL1 GBA1 HRNR RGS18 ECHDC3 CCND2 PRR15 TNFSF9 TOR1AIP2 ARL4C DMGDH GAREM1 ELFN1 ZNF112 KIAA1217 GPM6A ASB13 CFHR1 MUC1 PRKAA2 IDO2 TUBB2B SGCB RUSC2 IL36G CHST3 SPIC CHST8 ITM2B EPB41L4B PLS3 RAB36 AMIGO2 CALHM2 EBF1 BEX3 GLI3 KDM5D MC4R KSR2 EPHB1 DACH2 CXCL16 MAGEA1 LRP2 DOK5 IGLL5 CLIC2 PCDHB2 TIAM1 ZNF233 HSD11B1 SUN3 KCNK15 ZNF558 TMEM52B COL22A1 DARS2 SUCNR1 ITGAD SCN9A GJC3 GAGE1 SLC8A3 DMRTA1 FMO1 PIF1 NOL4 LRRC66 CHST9 C11orf96 TSPAN19 F2R IDO1 NUDT15 RND3 RAB29 SLC16A10 TFEC PLPP4 SDK1 LRP12 DYSF MAL CFAP45 SLC51B AGPAT2 MS4A6A SPSB4 SULT1C2 CCL28 FOLR2 CD209 C6orf132 PKN3 RAPH1 SHANK2 SPRY1 MLIP SHROOM4 ENOX1 IL17D PAX5 KCNK13 CLDN4 AVPR1A VPREB3 TANC2 SOX8 EGR3 CACNA1E GUCA1A TSPAN12 MARK1 CFAP96 USP9Y TESC BCO2 EBI3 VANGL1 BMP5 RGS13 WSCD1 SH2D2A SYT3 YAP1 DSEL WDR31 INPP4B CCL13 HPSE2 ZFP30 DNAJC12 CRMP1 GLMP GH1 IRF6 PLIN5 GPRC5D PCDHB6 NEURL1B BTN1A1 MAGEA12 GABBR1 B4GALNT1 HOXA9 MYRIP CD19 CDH12 SECTM1 ZNF540 LRCH1 FRMD5 RAB6C P2RY6 RTN2 TMEM171 UNC5A ELF1 HRK ABI3 TMSB4Y CALN1 ITGB8 FABP3 GABRG2 BATF2 KRT14 TRIM46 LIFR NAALADL1 CCL8 CTNND2 LRIG3 LYSMD2 RPRM SYCP2L ZMYND15 GULP1 DPEP1 TNFRSF11A SDC2 CFAP47 CHSY3 PITPNC1 SLC35D2 ANKRD18B GSTT2 GRIN2B TSPAN7 ZC3H12C ADAMTS1 ZNF681 ATP2B4 CD36 USP12 CTSK C2CD4A OSBPL6 MMP19 SERINC2 KLHL13 SOHLH1 TNF GRIN2D TNFSF10 KCNE3 PBX1 SYN3 N4BP2L2 TBCEL EVL ELAVL2 MESP2 TAT TENM1 PPEF1 CAPN2 BACH2 CACNG6 ALDH1A1 CTAG1B DSP TGFBI MXRA5 RBP1 CMTM2 DOCK6 LRP3 CHRNA1 NOVA1 MRO TNFRSF18 GPR183 ILDR2 MS4A7 EPHA10 MYB AIF1 GAGE12J FAM171A1 RHOU PROCR TRIM31 CORO2B CASP4 MUC12 SYT1 DPP10 EMILIN3 TFF2 ACVRL1 CETP BEND6 PRDM8 PCSK4 SPEG ABCC3 MTTP TLL2 PLEKHG4B SIDT1 PLAG1 VSIG4 ALOX5AP
